Paper: PMC2735770
Gene lists read by software from the paper's tables and supplementary files (Rummagene). Names were converted to human gene symbols, whatever the organism studied; row order is not kept.

Column: v1.xml-Table_1-Gene
Genes (5): ACTA2 CNN1 GAPDH MYH11 TAGLN
